Source: Rummagene, which extracts columns of genes from supplementary tables. Genes are given as human symbols even where the study used another organism, and not in the table's order.

Genes (10): FOS HRAS JUN KRAS MAP3K11 MAPK8 NRAS RHOA STAT3 ZHX2
Column: ADMA-37-2502617-s001.docx-2-Name

Paper: PMC12412003
